Paper: PMC3604098
Gene lists read by software from the paper's tables and supplementary files (Rummagene). Names were converted to human gene symbols, whatever the organism studied; row order is not kept.

Column: pone.0059194.s002.docx-0-Gene_name
Caption: more than 2 fold, corrected p value of <0.05, upregulated genes are listed in **Table S1**  Upregulated genes in IL-27 treated iDCs. iDCs from three independent donors were stimulated with or without IL-27 for 48 hours, and then the gene expression profile was analyzed using the human GeneArray ST 1.0 microarray (Affymetrix) as discrived in the Material and Methods. The table shows a list of up-regulated genes in IL-27–treated cells, fold change compared to untreated cells and p value of each gene.(DOCX)  Click here for additional data file
Genes (126): SLC44A2 IFI44L MX1 PSME2 CIMAP1B GIMAP4 APOL6 C4A SLC31A2 IFIT1 BTN3A3 GBP2 TMEM140 PARP14 TNFSF10 ASPHD2 BATF2 GBP4 GBP1 IL31RA C1QA CMPK2 NMI AIM2 FPR2 RNF213 HERC5 IFIT2 FPR1 SNX10 CFH APOL2 OAS2 PSMB9 XRN1 TYMP GIMAP8 BTN3A2 UBE2L6 SLAMF7 PLAAT4 IRF1 PARP9 CASP7 ALPK1 IL6 SDC3 LAP3 N4BP2L1 LDLR APOBEC3A FAM20A SMCO4 GRIN3A USP6NL GIMAP7 GCH1 IFIH1 GBP5 SP110 IFI44 NLRC5 USP18 CFB DDX60 IFIT3 IFITM3 SLC8A1 ALDH1A1 SP140 IFI35 RHBDF2 FRMD3 HAPLN3 WARS1 IFIT5 RCN1 PIM1 MYOF LGALS3BP DTX3L CYBB CYSLTR2 GIMAP2 TRPM2 ETV7 APOL1 RSAD2 STAT2 GIMAP6 VAMP5 CCL8 LY6E FYB1 SECTM1 RIGI OAS3 TLR1 IFITM1 IRF8 RTP4 EPSTI1 TRIM22 CALHM6 TAP1 SLC6A12 OAS1 CASP1 FGD6 GIMAP5 P2RY12 SERPING1 ERAP2 CXCL9 IFI6 STAT1 TAP2 ANKRD22 TRANK1 TRAFD1 CTLA4 APOBEC3D IFI27 STOM XAF1 GBP3

Column: pone.0059194.s003.docx-0-Gene_name
Caption: value of <0.05, upregulated genes are listed in Table S1 and downregulated genes in **Table S2**  Downregulated genes in IL-27 treated iDCs. iDCs from three independent donors were stimulated with or without IL-27 for 48 hours, and then the gene expression profile was analyzed using the human GeneArray ST 1.0 microarray (Affymetrix) as discrived in the Material and Methods. The table shows a list of down-regulated genes in IL-27–treated cells, fold change compared to untreated cells and p value of each gene.(DOCX)  Click here for additional data file
Genes (24): DUOX1 DUOXA1 GCOM1 NET1 GOLGA8B KLF12 GNG2 LGALSL HSPA2 WDFY4 KLF8 SRGAP1 CALCRL XKR3 ITM2C ADAM23 ICAM3 DHRS2 ADAM19 DNASE1L3 CXCR1 PLEKHA5 PGA3 BCL11A
